Gene lists read by software from the paper's tables and supplementary files (Rummagene). Names were converted to human gene symbols, whatever the organism studied; row order is not kept.

Genes (5): APOA1 FGFR4 LGALS3BP TPM2 TPM4
Column: GHFBB-9-114.nxml--Protein_name
Caption: (APOA1) are identified as hubs and bottlenecks (and also as hub-bottleneck elements) of network (**table 4**)  Hub-bottleneck proteins with significant centrality values, based on two fundamental centrality properties Degree and BetweennessFGFR4TPM4TPM2LGALS3BPAPOA1

Paper: PMC4833850
